Paper: PMC3470785 (part 5 of 18)
Gene lists read by software from the paper's tables and supplementary files (Rummagene). Names were converted to human gene symbols, whatever the organism studied; row order is not kept.

Column: NIHMS377161-supplement-12.pdf-849-Unnamed_1
Genes (17): C1QTNF6, C3orf70, C6orf163, CC2D1B, EID2B, EML5, FGD4, FNBP4, GSTA1, MRE11, RALGPS2, RGMB, RPS19, TRAF4, TTC9B, VMA21, ZNF600

Column: NIHMS377161-supplement-12.pdf-850-Unnamed_1
Genes (18): ABCA9, ABCC3, AKIP1, CHST13, CLNS1A, DNHD1, EIF3B, EVI5L, HDIP1, MYO9A, PRKD3, SH2D6, TFDP1, TPCN2, TRAFD1, TTLL11, USF3, ZBED5

Column: NIHMS377161-supplement-12.pdf-851-NCRNA00171
Genes (17): ABTB1, BMPR1B, DNAJC24, FAM161A, FAM161B, FANCD2, FKBP15, GPR137C, N4BP2L2, SLC22A3, SLC9A9, STAM2, TSSK4, VASH1, YBEY, ZNF254, ZNF814

Column: NIHMS377161-supplement-12.pdf-852-Unnamed_0
Genes (15): ABLIM2, CFAP100, FANCC, FGD2, GTF2H1, ICE2, KLHL8, NAPEPLD, PCSK6, PROSER3, RSAD2, SAMD5, TMC8, TMED8, USP34

Column: NIHMS377161-supplement-12.pdf-854-Unnamed_0
Genes (16): CASR, ELF2, EML6, KLHDC10, LMCD1, LPXN, MDGA1, MMAA, MOBP, PIGB, PTGR1, SLC5A1, SYNE2, TMEM198, VAPA, ZFHX3

Column: NIHMS377161-supplement-12.pdf-855-Unnamed_1
Genes (13): ADAMTS18, FBXL3, FBXO3, FIGN, IL33R, KDM4D, MAML3, PER1, PLPPR5, POLN, SERPINB9, SNF8, TRIM26

Column: NIHMS377161-supplement-12.pdf-856-Unnamed_1
Genes (9): BCAN, KCMF1, KCP, NALCN, PAQR5, PGGT1B, RIMKLB, SLC60A2, SRSF4

Column: NIHMS377161-supplement-12.pdf-857-Unnamed_1
Genes (20): ADCY5, CLIC6, CNTRL, DCLRE1C, DLX6, EIF2AK2, LONRF3, MED13L, NASP, OSGEP, PNO1, RASGEF1A, SBF2, SLC38A10, TBX1, TFDP1, UNC80, ZNF253, ZNF678, ZNF682

Column: NIHMS377161-supplement-12.pdf-858-ST8SIA4
Genes (14): CACNA1C, CCDC157, CD47, CDK6, FAM20A, IDH1, IRS1, MKLN1, MTRF1, RDH12, RIGI, SGMS2, ZNF234, ZNF776

Column: NIHMS377161-supplement-12.pdf-859-C18orf22
Genes (8): CNIH4, KREMEN1, MIGA1, MOB3C, MSI2, NXPE3, RBM43, SMYD1

Column: NIHMS377161-supplement-12.pdf-860-Unnamed_1
Genes (10): CEP57L1, DNAI3, FLCN, GLI4, INO80D, NFAM1, PIP5KL1, RANBP9, TSLIG2, ZNF316

Column: NIHMS377161-supplement-12.pdf-861-Unnamed_1
Genes (10): ACTA2, ANKRD42, CDK5RAP2, COPS8, DNASE1, SGMS2, SLC30A5, TSC22D1, ZFP42, ZNF175

Column: NIHMS377161-supplement-12.pdf-862-LOC100134625
Genes (7): ANKIB1, FAM20A, HNRNPH2, KCNQ4, UTS2B, ZBTB46, ZNF551

Column: NIHMS377161-supplement-12.pdf-863-Unnamed_1
Genes (9): ATXN7, GAD2, GPC3, GTF3C4, MKNK1, PATE2, PYGB, SAMM50, SPATA31F1

Column: NIHMS377161-supplement-12.pdf-864-ALS2CL
Genes (15): C1QTNF12, CCDC93, DCAF8, GCC1, GSTK1, NAMPT, OSTM1, RBM27, SMYD2, SYNPO2L, TNPO1, VPS26A, ZFHX3, ZNF107, ZNF780B

Column: NIHMS377161-supplement-12.pdf-865-Unnamed_1
Genes (8): AUTS2, CAPRIN1, CASZ1, CCDC85A, ELAPOR1, IGF1R, NEGR1, SREK1

Column: NIHMS377161-supplement-12.pdf-866-MESP1
Genes (10): CPM, FOXL1, GCC1, LTBR, PDE7B, POLDIP3, PPIL2, SEZ6, USP49, ZNF418

Column: NIHMS377161-supplement-12.pdf-867-Unnamed_0
Genes (8): AFF4, CBL, NF1, PATE1, RAB18, RHOJ, RIT1, ZNF214

Column: NIHMS377161-supplement-12.pdf-868-Unnamed_1
Genes (8): ARHGAP27, IL31RA, LTO1, MAP3K3, MARS2, MBTD1, UBE3C, WDR86

Column: NIHMS377161-supplement-12.pdf-871-PRAP1
Genes (8): CMIP, DDAH1, DDHD1, MORF4L2, MOXD1, PYDC1, SALL3, TRIOBP

Column: NIHMS377161-supplement-12.pdf-872-Unnamed_1
Genes (14): CFAP100, CYTH3, GALNT13, MUC20, NMNAT3, PDCD2, PRLR, RAB29, SCAF4, SDCCAG8, SLX9, TEAD2, ZNF483, ZNF599

Column: NIHMS377161-supplement-12.pdf-873-ZDHHC20
Genes (13): AHDC1, BCL6B, BRAF, CCBE1, FNDC3B, HSPD1, NCOA7, PGBD4, TMEM37, TNRC6A, UNC5A, ZDHHC21, ZNF70

Column: NIHMS377161-supplement-12.pdf-874-LUC7L2
Genes (8): ARL17A, CCDC80, LPP, MMP15, MORF4L2, SLC41A2, TEX26, ZCWPW2

Column: NIHMS377161-supplement-12.pdf-875-Unnamed_1
Genes (13): ABCC4, AFF3, APOBEC3F, CIMAP1B, CLIC5, FRAS1, SDCCAG8, SMOC2, SUSD3, TRIM2, TSHZ2, UBLCP1, VIRMA

Column: NIHMS377161-supplement-12.pdf-876-Unnamed_1
Genes (10): CEP128, GTF2A2, PTAR1, RIPOR3, SLFN5, STK4, STYX, ZNF182, ZNF462, ZNF594

Column: NIHMS377161-supplement-12.pdf-877-ZCCHC2
Genes (12): CBR4, FBLL1, HACD4, NEBL, SFTA2, STX6, SYNE1, URGCP, VSTM4, WDR89, ZNF653, ZRANB3

Column: NIHMS377161-supplement-12.pdf-878-Unnamed_1
Genes (15): DDHD1, DTWD1, GLIS1, HNRNPA2B1, HYCC1, KMT2A, KRT222, MGAT3, PEX11G, RAB37, SDE2, SYNPO2, TOR2A, USP49, ZNF518A

Column: NIHMS377161-supplement-12.pdf-879-Unnamed_1
Genes (12): ALAS2, APLN, COMMD7, DNAJC22, MKLN1, RANBP17, RPLP1, SEMA3A, SSNA1, TASOR2, TWF1, ZNF793

Column: NIHMS377161-supplement-12.pdf-880-Unnamed_1
Genes (9): AKR1C2, ANKRD9, ESYT1, IFNLR1, KLRG2, LYNX1, PELI3, SYT6, TTC27

Column: NIHMS377161-supplement-12.pdf-881-Unnamed_1
Genes (11): ANKRD18A, C18orf54, ELAPOR2, GGN, GTF2H5, REXO1, SOBP, SPMAP1, SREK1, SYT15, WNK4

Column: NIHMS377161-supplement-12.pdf-882-Unnamed_1
Genes (9): AVL9, G3BP1, KDM4C, MYO10, MYO3A, TINCR, TSEN2, VPS33A, ZNF684

Column: NIHMS377161-supplement-12.pdf-883-CCDC154
Genes (13): CHD2, DNMT3A, ERLEC1, FRZB, KIF23, PANX2, PKHD1, RLIM, SPECC1, SPRED1, TTC17, ZNF224, ZNF544

Column: NIHMS377161-supplement-12.pdf-884-Unnamed_1
Genes (15): ARF1, ARMC8, ASXL1, EVI5L, GPR155, MMD, NNT, PSMD7, SLC12A3, SLC25A24, SYVN1, TMTC1, TRIO, ZDHHC1, ZFC3H1

Column: NIHMS377161-supplement-12.pdf-885-Unnamed_1
Genes (11): COMMD9, CYCS, HMX2, IFT140, KIAA1549L, KY, POLA2, PTPRG, QSER1, TTC12, ZBTB20

Column: NIHMS377161-supplement-12.pdf-886-ATF7
Genes (10): ATP1A1, BRWD1, GPR26, HID1, KCNQ5, MDM2, MED13, RNF207, RPS27A, TARS3

Column: NIHMS377161-supplement-12.pdf-887-Unnamed_0
Genes (13): ANGEL1, CAMSAP1, CDRT4, DBT, ELAVL1, IGLON5, MALSU1, MYO1G, PPARA, RASL10B, SETD5, TCOF1, ZNF850

Column: NIHMS377161-supplement-12.pdf-891-Unnamed_1
Genes (19): ADAM32, BEST4, LMLN, MAPK1, MSANTD3, NEXN, PIGX, PXK, RBBP4, SCARB1, SLC39A13, SLC39A5, TES, TIMD4, TMEM106A, TNRC18, TTC39C, TTLL12, WFDC2

Column: NIHMS377161-supplement-12.pdf-892-C15orf40
Genes (27): ARMCX4, CALML6, CBARP, CCDC185, DRC2, GARIN4, GIMAP1, GSC, HOXD4, KLHL40, KLK8, LEAP2, MFAP3, MSI2, ODF4, PABIR3, PDE7A, PRSS33, RAX2, RBBP6, SLC25A43, SRSF12, TAS1R1, TIRAP, TRIOBP, TSSK3, ZNF333

Column: NIHMS377161-supplement-12.pdf-894-RHBDL2
Genes (23): ART5, ATP6V1C2, BRSK1, BSND, CD300LG, CDK15, CLDN19, FRAS1, HIPK1, KCNE4, KIF6, LETM2, MIPOL1, MTBP, NLRP11, PRSS36, RAI1, RTP3, SLC34A3, TAGAP, TIGD4, TMEM74, TSPEAR

Column: NIHMS377161-supplement-12.pdf-897-C2orf15
Genes (26): ABHD11, CAMKK1, CAPN13, CIB3, CLEC4D, GPRC6A, HELB, HS6ST2, KCNH8, KLC3, KLF14, LIN9, MCF2L, MPP7, RFX4, SEC62, SENP1, SIGLEC10, SIM1, SLC16A11, STMN1, TLR4, TMEM67, TRDN, WFIKKN1, ZNF547

Column: NIHMS377161-supplement-12.pdf-898-C21orf86
Genes (23): AMER1, B3GNT6, CACNG6, CAMK2N2, CLDN15, EXOC3L2, HS6ST3, KCNG3, LMNTD1, MAGEB6, NKX6-3, PNN, PTCHD1, RAB42, S100Z, SEC16B, SLC26A1, SLC26A7, SNX18, TBATA, TMX3, VWA5B1, ZNF619

Column: NIHMS377161-supplement-12.pdf-899-KCNG3
Genes (28): AKNAD1, ATRIP, B3GNT7, B4GALNT2, C4orf36, CBLL2, CCDC27, CD276, CFAP161, CFAP46, DNAH6, FIGNL1, FOXP2, GCSAML, IFNL1, IFNL2, MMEL1, NLRP6, PANX2, PCDH10, PDE8A, PITPNM2, RTL3, SIGLEC11, SLC25A41, TAB3, ZIC5, ZNF114

Column: NIHMS377161-supplement-12.pdf-900-ZMYM6
Genes (28): ADGRF4, ADGRG4, ASB10, BICD2, CNTNAP5, DEFB125, FGF4, GAL3ST2, GJA10, HAS3, IL27, IQCF1, KLHL4, NFKBID, PKHD1, RECQL4, SDCCAG8, SLC30A8, SUOX, SYN2, SYTL5, TAF1L, TENM1, TMC1, TMC2, WNT9A, WNT9B, ZMYM6

Column: NIHMS377161-supplement-12.pdf-901-ODF3
Genes (26): ASB11, BCL2L11, C5orf24, CDK8, CLSPN, CRYGN, DSG2, GIPC3, GPR78, H1-8, ITGB1, KBTBD6, MYOZ3, NFX1, NKD1, OR5P3, PGLYRP3, PSKH2, PTK6, SERPINB12, SLFN5, STK38, TAC4, TIGD1, TRIM40, WFDC12

Column: NIHMS377161-supplement-12.pdf-902-RBAK
Genes (25): ADAMTS19, ADPRHL1, ATP6V0D2, GATA4, JPH2, KCTD18, KDM1B, KLF11, LACC1, LHX4, LRRN4, PDE5A, PDPK1, PELO, PLXNA3, PROSER3, SEPSECS, SH2D1B, SNX13, SSTR3, SVEP1, SYNRG, TC2N, WDR62, ZNF777

Column: NIHMS377161-supplement-12.pdf-903-DDX31
Genes (26): ADAMTS18, AMMECR1, ANKFN1, BRWD1, CCDC7, CCDC89, DCAF4L2, DST, FAM117B, FAM124A, FCRL3, HIPK4, KRT78, LUZP1, NEGR1, NKAIN3, OXER1, PARD3B, RASEF, RMDN2, RNFT2, STOX1, ZNF41, ZNF441, ZNF583, ZNF75D

Column: NIHMS377161-supplement-12.pdf-904-SNX22
Genes (31): ASB16, BRWD3, C16orf46, CCDC57, CNOT6L, CSF3R, DGKH, DIP2B, ERVV-1, FANCB, GAL3ST3, GPR82, GRIK2, LMLN, NYAP1, PLCXD2, POMK, POU5F2, PUS10, RAD9B, RIBC1, SLC36A1, SLC5A3, SLFNL1, SNRNP48, SULT1C4, SYN1, TEAD1, USH1G, UTS2R, ZNF560

Column: NIHMS377161-supplement-12.pdf-909-CCDC141
Genes (29): ARK2N, B3GALNT2, C18orf54, CBR4, CCDC34, CDYL2, CHRM3, DUSP18, ENAH, FBXL14, HDX, HUS1B, ITGB1, MCRIP2, METTL6, NLRX1, PIK3C2A, PRF1, PRPF38A, RHEBL1, SGO1, SP1, TECTB, TIPRL, VKORC1L1, VWA3A, ZNF569, ZNF697, ZNF791

Column: NIHMS377161-supplement-12.pdf-910-YTHDF3
Genes (24): AJUBA, B4GALNT3, CEP89, DCBLD1, DRC9, FAM76B, GK5, KCTD7, LRRC43, MCM9, METTL21A, METTL27, PDXK, PHF21B, PRR14L, RASGEF1B, RNF152, SLAMF9, SPATA25, ZC3HAV1L, ZFC3H1, ZNF501, ZNF548, ZNF644

Column: NIHMS377161-supplement-12.pdf-911-C11orf45
Genes (25): BLTP1, C10orf67, C21orf58, CBY2, CCDC149, CIP2A, DCST1, DTD2, FAM227B, FBXL13, GPR26, HECTD4, IGSF22, KLHL34, NATD1, NXPE1, PRR35, RTP1, SAMD3, SOX3, SPATA32, TMEM252, WDFY4, ZBTB3, ZSCAN10

Column: NIHMS377161-supplement-12.pdf-916-TMLHE
Genes (24): ARHGEF10, C1orf210, CENPL, CERS3, CKAP2, COCH, CREBRF, CTNNA3, DNAJC5B, ERAP2, FANCM, GPSM1, HP1BP3, KCNS2, MEI1, MORN1, NOCT, PCNX2, PTGR3, SART3, TRIM73, TRMT2B, VPS50, ZNF638

Column: NIHMS377161-supplement-12.pdf-920-GSTCD
Genes (23): ARHGAP27, ATP11B, CCDC57, CD80, CELF2, CNNM2, CYB5R3, DRC3, ETFBKMT, ETV4, GPR62, GPRIN2, KCTD17, MBP, RHOBTB2, RHOF, SLC1A6, SPAG9, SUV39H2, TTC12, WWP2, YIF1B, ZNF70

Column: NIHMS377161-supplement-12.pdf-921-SYMPK
Genes (26): ANKMY1, ASCC1, ATM, BCL6B, CEP120, DGKE, DUOXA1, EPHA7, ERC1, LMNA, MAST4, MBLAC2, MBTPS2, NKAIN2, NPAS3, OSBPL1A, PALM2AKAP2, PTBP2, RBM8A, RNF32, RUBCN, SERPINB8, TET3, TGOLN2, ZFYVE16, ZNF57

Column: NIHMS377161-supplement-12.pdf-922-C1orf71
Genes (28): ADAMTS9, ARHGEF10, ATP8B3, CALHM3, CCNY, CEMIP, CMTM4, GGA1, HNRNPDL, KCNMB1, KCNS2, L3MBTL4, LAPTM4B, METTL8, NAIF1, NDUFA10, NLGN4X, NUMA1, PACSIN2, SCARA5, SEPTIN4, SPATA6L, SRGN, SRRM2, STAU2, SYCE1, TACC1, TYMS

Column: NIHMS377161-supplement-12.pdf-924-FBLIM1
Genes (29): ADCY7, ATP6V1B1, B3GNT5, BLZF1, CATSPERT, CFAP92, CIDEC, CLDN19, CSPP1, CYP2U1, DPP6, DZANK1, ELMO2, FBXO8, HMGCLL1, ITGA11, MTHFD2L, PCNP, PHTF2, PLA2G4C, PRR16, RASSF5, SLC12A1, SNED1, SPIRE1, UBE2O, VWA5B2, ZBED1, ZNF585A

Column: NIHMS377161-supplement-12.pdf-925-C2orf34
Genes (24): ABCC11, ABCC4, ACAN, ACOT11, ANKS6, CCDC190, CFAP69, CXADR, ESYT3, EXOC3L1, FRMD8, FUT8, IQUB, MLXIP, MPHOSPH6, NLRP12, PCBD2, PRIM2, PRKD3, PSIP1, RHBDL2, SCEL, TIA1, VIL1

Column: NIHMS377161-supplement-12.pdf-926-FGFR4
Genes (23): ABCC4, AREL1, BRD3, C10orf53, CENPI, CFAP251, DIP2A, FILIP1L, GOLGA3, IDH1, IL16, LKAAEAR1, LPGAT1, NAGA, NDUFS4, OR2C3, RASGRF1, SNX19, SYNJ2, SYT9, TSPEAR, ZBTB26, ZNF398

Column: NIHMS377161-supplement-12.pdf-927-IKZF2
Genes (26): ADGRA3, ALOX15B, APLF, ARHGAP25, ATP6V0A2, CCDC181, CTDSPL2, ENTPD3, FGD6, FGF7, GTPBP3, KLHL3, MOCS1, MPP4, NEK11, PARD3B, PER3, PPM1F, PTGFR, SLC10A7, STAT5B, STPG2, USP6, VASH2, ZNF575, ZNF843

Column: NIHMS377161-supplement-12.pdf-929-C1orf43
Genes (28): ALS2, ANO1, ARMC8, ASXL2, C1S, CKAP5, COL25A1, GNG12, GRID1, IQCF3, KCNIP2, MAGI1, MANEA, MAP3K20, OTOF, PGC, PPARGC1B, PTH2, RAPGEF6, RBIS, RHOJ, RSPH10B2, SEC16B, SELENOI, SLC4A5, TRPM3, WFS1, WNK3

Column: NIHMS377161-supplement-12.pdf-930-FAM40B
Genes (26): ABCB9, ADAM9, BCL2L11, CAMTA1, CARD14, DIP2A, ECE2, ENTPD4, ETS1, GCLC, ITGA9, LRP1, MED12L, MEGF10, PAK6, PIGQ, PTK7, SLC30A5, SLC38A4, STAB1, TFAP2E, TTF2, VWA3B, ZNF26, ZNF317, ZNF479

Column: NIHMS377161-supplement-12.pdf-933-NDUFA10
Genes (24): AGK, APOL4, BAGE, CAPRIN2, G6PC1, GARIN3, GATA1, HAVCR2, KDELR1, MBD1, MBNL1, PDZRN3, PIF1, PRKN, PTGIR, PTPRM, SAE1, SCRN3, SLC22A7, TNK2, UGGT2, USP25, ZAP70, ZMAT3

Column: NIHMS377161-supplement-12.pdf-934-RAB34
Genes (26): ALPL, CD209, CD300LG, CFL1, CLRN1, CMTM3, DAOA, GSX1, HNRNPA3, HRH3, KCNIP3, KLHL17, KLK4, KRTAP2-4, OTUB2, PIK3IP1, PNKD, PTPRS, RBM14, RGS5, RTN4IP1, SAMSN1, SMOX, ST3GAL3, TAGLN, TREML1

Column: NIHMS377161-supplement-12.pdf-936-Unnamed_0
Genes (17): AKT1S1, CCNL1, ESYT2, GNG4, HNRNPM, KLF6, LRRC41, MICALL2, MKS1, MSANTD3, PACS2, PDHA1, POLR2B, RNF207, SAMD14, SELENOW, SRGAP1

Column: NIHMS377161-supplement-12.pdf-937-RPS24
Genes (19): ADAM15, CBX3, CD55, CRTAP, DNM2, ERVFRD-1, EXD3, FAM120A, GON4L, HUNK, KDM1A, KIAA2013, LZTS2, MTSS2, PGAM5, SPIN3, TCAIM, UBR5, VIM

Column: NIHMS377161-supplement-12.pdf-938-SLC19A1
Genes (19): ARL17A, ATP5PD, B3GNT7, BTBD7, C22orf42, CHADL, CHCT1, CRTAC1, CSNK1A1, EIF4A2, FBXO28, HINT1, IGFBP5, KLHDC7A, MESP2, NBEAL2, PEX13, SLC19A1, ZFYVE16

Column: NIHMS377161-supplement-12.pdf-939-Unnamed_0
Genes (14): BICD1, DNAJC7, EME2, GPR173, HHIP, HIF3A, KDM6B, NMNAT2, RPAIN, RPP30, RTN4, SPEN, ZNF207, ZNF451

Column: NIHMS377161-supplement-12.pdf-940-NAP1L1
Genes (10): DHX30, EMC1, IGSF3, ITFG1, MTSS2, PRNP, SRGAP2, TAF8, VCPIP1, ZNF814

Column: NIHMS377161-supplement-12.pdf-942-Unnamed_0
Genes (9): ANKRD13C, C6orf89, CNPY3, ERICH1, KY, MAPK12, NAA15, OLIG3, RGL3

Column: NIHMS377161-supplement-12.pdf-943-Unnamed_1
Genes (10): C2orf72, CFAP91, COL1A1, HEXA, LRRC52, LRRN4CL, MELTF, SCML4, TBC1D31, VASH1

Column: NIHMS377161-supplement-12.pdf-945-Unnamed_0
Genes (7): CLDN10, DLGAP4, GPRIN3, PRPSAP1, RBM6, TTC6, WNT4

Column: NIHMS377161-supplement-12.pdf-947-Unnamed_0
Genes (11): ALDH1L2, CEP290, DRAXIN, DYNC1H1, LAYN, MEI1, MEX3C, SORCS1, SPTBN5, TCTN1, ZNF837

Column: NIHMS377161-supplement-12.pdf-948-NT5DC2
Genes (9): CFAP65, KCP, NT5DC2, PAPOLG, SERPINB6, SMC3, ZDHHC14, ZNF474, ZNF577

Column: NIHMS377161-supplement-12.pdf-949-Unnamed_0
Genes (9): CHD1L, ESPNL, OR2H1, PERP, RNF212, TAF8, UBE2G2, YEATS2, ZBTB1

Column: NIHMS377161-supplement-12.pdf-950-C5orf47
Genes (21): APOL6, CSMD2, FAM111B, HGSNAT, ITGBL1, KIF5C, LMTK3, LUC7L, MAMSTR, MINDY4, NUB1, OOSP2, PLD1, RBM25, SLFN5, STK38, TMEM17, TTBK2, WDR17, YLPM1, ZSCAN30

Column: NIHMS377161-supplement-12.pdf-951-Unnamed_0
Genes (12): APOL6, ASPG, BBX, CARS2, DNASE1, EHBP1L1, FANCB, KLHL18, NEK8, TPCN1, TRIM31, ZNF587

Column: NIHMS377161-supplement-12.pdf-952-Unnamed_1
Genes (8): BCL10, FERMT1, GTF2IRD2, MCPH1, POLR1B, TACC1, TNPO1, ZNF230

Column: NIHMS377161-supplement-12.pdf-954-Unnamed_0
Genes (10): GRIPAP1, HECTD4, PAQR3, PCCB, PPP1R12B, PPP1R27, SPOCD1, STBD1, STRADA, WNK2

Column: NIHMS377161-supplement-12.pdf-956-ZNF286A
Genes (8): CEP128, CTBP1, DMAC2, EHBP1L1, NKTR, PIKFYVE, POLH, PPP2R5C

Column: NIHMS377161-supplement-12.pdf-957-Unnamed_0
Genes (9): AFG3L2, CHIC1, ELMOD2, FHAD1, JRKL, NTRK3, PDE6B, SELENOH, TMEM267

Column: NIHMS377161-supplement-12.pdf-958-C9orf117
Genes (21): ALPL, CAVIN1, CD44, CEP112, CEP78, CFAP157, CNP, CTNND1, DYNLT2, GSTO1, MTERF4, MUC12, NEMF, PHLDB3, RPS6KA2, SIM2, SLC16A1, SMCR8, TXLNG, ZKSCAN1, ZNF787

Column: NIHMS377161-supplement-12.pdf-960-Unnamed_0
Genes (17): BCL2L11, CCDC171, DDX3X, FAM43A, FAM78B, FN1, LUZP1, MBNL1, NUDCD2, PEX13, PLXNA1, RECK, SLC4A1AP, TAF11, TMEM229B, USP31, ZNF17

Column: NIHMS377161-supplement-12.pdf-961-LOC145783
Genes (20): ARHGAP29, ATF1, C22orf15, CTNNA1, EFCAB5, KDSR, PAQR9, PIGW, PPFIA2, RFT1, SF3B2, SLFN13, SRC, THADA, TMCO4, TMEM184A, TMEM72, TONSL, TSEN54, ZNF587

Column: NIHMS377161-supplement-12.pdf-962-COX17
Genes (10): A2M, ABCC5, ANKRD24, C14orf180, CATSPERT, DRAXIN, KRT7, MPHOSPH9, ORAI2, ZNF599

Column: NIHMS377161-supplement-12.pdf-963-Unnamed_1
Genes (15): C1orf53, CAMK1, DNASE1, ESYT2, FAM184A, HM13, KRABD2, LRRC27, LRRC8C, LRTM2, MCTS1, SLC2A11, TMED4, UBL4B, VWA3B

Column: NIHMS377161-supplement-12.pdf-966-LOC728190
Genes (11): AKNAD1, CCDC178, DMRTA2, DSE, FARP2, MAPKBP1, NBPF3, NUDT22, SREBF1, TMED5, ZNF664

Column: NIHMS377161-supplement-12.pdf-967-Unnamed_0
Genes (16): CACNA1A, CARMIL1, CEP164, DESI2, GTF2H5, HYCC2, IBA57, IFT80, LRRC41, MAP3K11, MFGE8, PEX14, PHF21A, PLK5, UBALD1, ZNF765

Column: NIHMS377161-supplement-12.pdf-968-Unnamed_1
Genes (10): BCL11A, CGAS, DHX36, EFCAB14, ELFN2, EXOSC1, FNIP1, NDUFB6, NUP153, ZNF611

Column: NIHMS377161-supplement-12.pdf-969-FGD2
Genes (12): ACKR3, ARIH2, FBXO9, FYN, HSDL2, KRAS, MPV17L, NOC2L, RAB6A, RRP12, SLC9A5, TMEM80

Column: NIHMS377161-supplement-12.pdf-971-FLJ40292
Genes (13): ALDH1L2, ANKRD18A, CACNB2, CC2D2A, LYNX1, MACC1, PAPPA, PRR14, SMCO1, SMIM7, SYT7, TRPV6, ZCCHC10

Column: NIHMS377161-supplement-12.pdf-972-Unnamed_0
Genes (12): ATG2B, C21orf58, CHIC1, FANCC, GPRASP3, LRCH3, LRRC25, MEIS1, PI4K2B, SIPA1L2, SPIRE1, ZNF254

Column: NIHMS377161-supplement-12.pdf-973-LOC100129917
Genes (13): ACVR2B, ATP13A4, CHDH, DNAI4, FCN2, GBP6, GPR12, LRRC39, MED26, PTK2, RHOQ, SNRPN, USF3

Column: NIHMS377161-supplement-12.pdf-974-SVEP1
Genes (8): CHRM3, DLGAP3, KATNBL1, NDST2, PHKA2, TTL, ZNF333, ZNF626

Column: NIHMS377161-supplement-12.pdf-976-Unnamed_0
Genes (11): DDX42, DEPDC4, GPATCH11, KMT2A, LCN6, MDFIC, MRTFA, NSUN4, RUVBL2, SAMHD1, TIMM17B

Column: NIHMS377161-supplement-12.pdf-977-DDX42
Genes (13): AKR1E2, BSDC1, DNAJC13, FRMD4A, NKAPD1, PSCA, RTP5, SAMD14, SFXN3, SYF2, SYT7, TMTC3, VPS37C

Column: NIHMS377161-supplement-12.pdf-978-LOC729870
Genes (14): ARL5C, CCDC66, CCNB2, FRAS1, GALNT14, GIGYF2, KIAA1217, LAMA3, MKLN1, NT5DC4, PRKCA, SLC29A2, WDFY2, ZNF713

Column: NIHMS377161-supplement-12.pdf-980-ANKH
Genes (12): ANKH, ARHGEF1, AWAT1, FAT3, HIVEP1, KLHL6, LCNL1, LINGO3, MARK1, NKPD1, OTUD7A, STXBP3

Column: NIHMS377161-supplement-12.pdf-981-LOC400568
Genes (8): CALCOCO2, CEP89, CRYZL1, INIP, KCNK15, MYO18A, PLEKHA8, PRDX5

Column: NIHMS377161-supplement-12.pdf-985-MAOB
Genes (8): ANKRD28, NID1, RAD51B, RARS2, SLC22A25, TNRC6C, ZNF391, ZNF81

Column: NIHMS377161-supplement-12.pdf-989-LOC283585
Genes (5): ADAM29, CCDC144A, CTU2, MYLK4, TSPAN18

Column: NIHMS377161-supplement-12.pdf-990-Unnamed_0
Genes (5): DNAH6, NBEAL1, RCBTB2, SLC25A53, TAL1

Column: NIHMS377161-supplement-12.pdf-992-Unnamed_0
Genes (12): ANKUB1, C1orf167, DYNC2H1, HS3ST3B1, MYOZ3, POLE, SF3B6, SLC5A12, SMARCC2, SNRPB2, TPM4, ZPLD1

Column: NIHMS377161-supplement-12.pdf-994-SKIV2L2
Genes (11): DCAF4L1, KAT6B, NAV3, NLRP1, PDE5A, PLXNA4, SGSM1, TEX9, USPL1, VWDE, ZNF709

Column: NIHMS377161-supplement-12.pdf-995-ARHGEF7
Genes (7): ANKRD30B, B3GALNT2, CARD11, CNGA4, CPLANE1, PROM2, ZKSCAN3

Column: NIHMS377161-supplement-12.pdf-996-Unnamed_0
Genes (15): ANKFY1, CLVS2, CNDP2, DNAH10, EBF2, FARP1, LYST, MAP3K13, MYLK3, NCOA3, PIEZO2, SSBP1, UBE2W, UNK, ZNF391

Column: NIHMS377161-supplement-12.pdf-999-ST6GALNAC5
Genes (9): CIMIP2A, EFCAB6, GLB1L3, HERC6, MYCBPAP, NCALD, NIPAL1, PRR23E, ZNF229

Column: NIHMS377161-supplement-12.pdf-1000-Unnamed_1
Genes (6): CARMIL1, FAM170A, HBB, KIAA1217, SH3PXD2B, TNRC18

Column: NIHMS377161-supplement-12.pdf-1002-CCDC33
Genes (5): ELFN2, IGFN1, MGAT5B, PIGX, SLC38A10

Column: NIHMS377161-supplement-12.pdf-1003-DLEU2
Genes (5): DNAH3, ERBB3, MAGIX, MLLT10, TBC1D8B

Column: NIHMS377161-supplement-12.pdf-1005-MOBKL2B
Genes (13): ANO8, CCDC40, CDH4, FCRL2, FHAD1, FRYL, HMCN2, MTBP, PLXND1, SETD5, SYT9, TNNT2, TVP23A

Column: NIHMS377161-supplement-12.pdf-1006-Unnamed_0
Genes (13): DISC1, FHAD1, GAB4, GRIK2, IFT122, LAMA3, MCF2L, PIGG, SH2D4B, SPATA31E1, WDR72, ZBTB8B, ZNF333

Column: NIHMS377161-supplement-12.pdf-1010-Unnamed_0
Genes (12): ATP5PO, BTN2A2, CDC20B, DNAJC13, FAM161A, NAT16, NUTM1, P4HB, PRMT5, SNRK, TSLIG3B, ZNF852

Column: NIHMS377161-supplement-12.pdf-1011-Unnamed_0
Genes (9): CDC42BPG, EMP1, FAM117B, FOXN4, FOXP2, GLS2, SLC9B2, TAS1R1, TNR

Column: NIHMS377161-supplement-12.pdf-1012-Unnamed_0
Genes (17): ATP1A4, DNAH6, DYNC2H1, ELL, KRTAP13-1, KRTAP7-1, KRTAP8-1, LHX9, MAP3K2, MGST1, RARA, SETDB2, SLC8A1, SRC, TBX20, TFE3, ZNF92

Column: NIHMS377161-supplement-12.pdf-1013-MLL
Genes (7): AGAP4, DYNLRB1, MAGIX, NKX1-1, PWP2, SP140, ZSCAN5A

Column: NIHMS377161-supplement-12.pdf-1017-CHML
Genes (6): CALML4, CARHSP1, CLP1, HOPX, LIMS1, TTLL5

Column: NIHMS377161-supplement-12.pdf-1018-Unnamed_1
Genes (5): OR2M4, PPP1R11, RFFL, SUZ12, TCEA1

Column: NIHMS377161-supplement-12.pdf-1019-PPP1R11
Genes (5): CD6, MAF, PPP1R11, RETSAT, SOD2

Column: NIHMS377161-supplement-12.pdf-1020-Unnamed_0
Genes (5): CWF19L2, FBXO9, GNG4, RPUSD3, TEX9

Column: NIHMS377161-supplement-12.pdf-1021-Unnamed_0
Genes (8): DNAH1, FGF22, MACC1, MMP2, PDXK, PLCE1, SVEP1, VRK3

Column: NIHMS377161-supplement-12.pdf-1023-Unnamed_0
Genes (6): ARID1B, CLN6, NFE2L2, OR1C1, OR4D1, ZNF160

Column: NIHMS377161-supplement-12.pdf-1024-Unnamed_1
Genes (13): CTTN, DNAH1, NAV2, OR10A3, OR10D3, OR13C4, OR1J2, OR1J4, OR2K2, OR2L2, OR5J2, OR5L2, PNN

Column: NIHMS377161-supplement-12.pdf-1025-Unnamed_1
Genes (10): ABLIM2, CD74, DEFB124, MFGE8, PSEN1, RAC1, SOX4, TFE3, TREML4, ZNF135

Column: NIHMS377161-supplement-12.pdf-1026-Unnamed_0
Genes (20): ASPRV1, CADPS, CALML4, CAMSAP3, CSAD, GABRG2, GALNT1, HOATZ, IL23A, ITPRIPL2, JRK, PIK3R2, PPP4R3B, RSPH3, SLC35E4, SPP1, TRIM52, TRIM69, TROAP, ZNF208

Column: NIHMS377161-supplement-12.pdf-1027-LSDP5
Genes (15): ATP10A, ATP9B, AVIL, CHERP, CHRNA10, DDX50, ECM2, EML5, MYLK, PAAF1, RNF207, SERPINE1, SLC22A23, SREK1, YTHDC2

Column: NIHMS377161-supplement-12.pdf-1028-Unnamed_1
Genes (15): ATRNL1, BEND6, CLK4, FANCD2, FNTB, IRAK3, MTG2, NBR1, NSUN3, SLC24A4, SLC8A3, SPIRE2, TTC23, ZNF519, ZNF568

Column: NIHMS377161-supplement-12.pdf-1031-SCLT1
Genes (12): C8orf74, CXCL2, FMNL1, GRIA3, GRIN2C, INTS4, SCML4, SRGAP1, TCP11L2, UBE3D, ZNF333, ZNF789

Column: NIHMS377161-supplement-12.pdf-1032-MFAP3L
Genes (16): AGO4, ARPC5, CEP295, EMSY, FNIP2, GLI3, GPBP1L1, KCNIP3, LOC100129098, NSUN6, RAB40C, RGS20, SOBP, TECR, TET2, TMEM67

Column: NIHMS377161-supplement-12.pdf-1033-Unnamed_1
Genes (14): CCDC198, CLDN4, CNBD2, FNDC3B, KCNT1, LHX8, MDN1, NIBAN3, SAMD5, SCLT1, TTC3, ZNF718, ZNF732, ZNF783

Column: NIHMS377161-supplement-12.pdf-1036-RNF157
Genes (12): ATG7, ATP5F1A, CGNL1, EFCAB13, ETFBKMT, HSD11B1L, MEGF11, PPP2R3C, PTPRC, RFTN1, SLC25A18, TPP2

Column: NIHMS377161-supplement-12.pdf-1037-PHF20
Genes (11): CASP8AP2, GRK5, KRT79, KY, MYLK, NHSL2, SIRT5, SLC6A16, TNNT3, UNC13C, ZNF664

Column: NIHMS377161-supplement-12.pdf-1038-Unnamed_1
Genes (11): AP3B2, CCM2L, CPXM2, DNAJC24, KMT5C, LRRC8C, SPATS2, TACC2, TTLL1, WIPI2, ZNF230

Column: NIHMS377161-supplement-12.pdf-1039-LOC653110
Genes (10): CCDC169, FMN1, HELB, INTS7, LATS1, LOXL4, PPP6R2, TMEM150B, UCHL5, ZNF527

Column: NIHMS377161-supplement-12.pdf-1040-SPATA21
Genes (7): DDX3Y, GATA4, LIMS1, SELENOI, SPATA21, STX8, ZNF709

Column: NIHMS377161-supplement-12.pdf-1041-Unnamed_1
Genes (15): ARHGEF12, ART1, CYGB, DDX52, EML5, FILIP1, KLC3, NAPB, PMPCB, SCAF11, SNTG2, SOX6, STXBP2, TACC2, ZNF483

Column: NIHMS377161-supplement-6.pdf-0-Gene_Symbol
Genes (26): ABL1, ABL2, ACTB, AKT1, AKT2, ANXA2, ARAF, ATF1, AXL, BAD, BAG1, BAX, BCL2, BCL3, BCL6, BCR, BMI1, BRAF, BRCA1, C3, C5, CCND1, RHOA, RHOB, RHOC, RND3

Column: NIHMS377161-supplement-6.pdf-1-CA9
Genes (26): CASP8, CBL, CBLB, CCND2, CCND3, CCR7, CDC25A, CDC42, CDC5L, CDH17, CDKN2A, CDX1, CDX2, CEBPB, CKS1B, CRK, CRKL, CSF1R, CTNNB1, CYLD, ENTPD5, KLF6, MAP3K8, RUNX1, RUNX2, RUNX3

Column: NIHMS377161-supplement-6.pdf-2-CYP24A1
Genes (26): CTTN, DACH1, DAPK1, DAXX, DDB2, DDIT3, DDX6, DEFB1, DLX5, DNMT3B, ECT2, EDN3, EEF1A2, EFNA1, EGFR, EGR1, ELANE, ELK1, ELK4, EPHA1, EPHA2, ERBB2, ERBB3, ERBB4, EREG, NR2F6

Column: NIHMS377161-supplement-6.pdf-3-ERG
Genes (26): ETS1, ETS2, ETV4, ETV6, EWSR1, EZH2, F3, FASN, FER, FES, FGF3, FGF4, FGF5, FGFR1, FGFR2, FGR, FLI1, FLT1, FOS, FOSB, FOXG1, FUS, FYN, GAS6, GDNF, MECOM

Column: NIHMS377161-supplement-6.pdf-4-GFI1
Genes (26): CXCL1, CXCL2, CXCL3, ERAS, FOXA1, GLI1, GLI2, GLI3, GLI4, GRINA, GSK3B, HEXB, HGF, HHEX, HIF1A, HMGA1, HNF4A, HOXA1, HRAS, HSF2, HSP90AA1, HSPB1, ID1, RAPGEF1, TLX1, TNC

Column: NIHMS377161-supplement-6.pdf-5-IFI16
Genes (26): AFF3, CXCL8, CXCR2, EIF3E, EPCAM, IGFBP3, IGFBP7, IRF4, ITGB1, ITPA, JUN, JUNB, JUND, JUP, KIT, KLK1, KRAS, KRT14, LCK, LCN2, LMO2, LYN, MAF, MAFG, MAS1, TACSTD2

Column: NIHMS377161-supplement-6.pdf-6-MAX
Genes (26): AFF1, KMT2A, MCF2, MCM3, MDM2, MET, MITF, MMP12, MMP2, MMP7, MN1, MOS, MPL, MSMB, MST1R, MUC4, MYB, MYBL1, MYBL2, MYC, MYCL, MYCN, NDUFC2, NEDD4, NFKB1, RAB8A

Column: NIHMS377161-supplement-6.pdf-7-NFKB2
Genes (26): MAPK1, NME1, NPM1, NRAS, NTRK1, NUP88, OTX2, P4HB, PAK1, PAX2, PAX4, PDGFB, PFDN5, PHB1, PIK3CA, PIK3CG, PIM1, PLAG1, PLAU, PLAUR, PLCG2, PML, PPARG, PRKAR1A, PRKCI, SERPINB2

Column: NIHMS377161-supplement-6.pdf-8-MAPK3
Genes (25): EIF2AK2, MAP2K3, PTEN, PTGS2, PTK2, PTPN11, PTPN12, RAB13, RAB1A, RAB27A, RAB27B, RAB2A, RAB3A, RAB3B, RAB4A, RAB5A, RAB5B, RAB5C, RAB6A, RAD17, RAF1, RALA, RALB, RAN, RGL2

Column: NIHMS377161-supplement-6.pdf-9-RAP1A
Genes (26): RAP1B, RAP2A, RAP2B, RB1, RBM3, RBMS1, RBMY1A1, REL, RELA, RELB, RET, ROS1, RPL7A, RRAS, S100P, SET, SGK1, SKI, SKIL, SLC5A5, SMARCB1, SMO, SNRPE, SOS1, SOX4, SP1

Column: NIHMS377161-supplement-6.pdf-10-SPI1
Genes (26): SPP1, SRC, SREBF1, SS18, STAT3, STK11, TGFB1, THPO, THRA, THRB, TIMP3, TMBIM6, TP53, TP73, TPD52, TPR, TSC2, TWIST1, TYMS, UBE2V1, UBE3A, UBTF, USP4, VAV1, VAV2, VEGFA

Column: NIHMS377161-supplement-6.pdf-11-VEGFC
Genes (26): ARHGEF5, BCAS1, CXCR4, DEK, DENR, FADD, FOSL1, HMGA2, LMO4, MAD1L1, MAFK, NCOA4, NUP214, PAX8, PEA15, PPM1D, RAB11A, RAB7A, RECK, SSPN, TCL1A, WNT1, WNT10B, WNT3, WNT7A, YES1

Column: NIHMS377161-supplement-6.pdf-12-NRP1
Genes (24): AKT3, CEP350, CHD1L, CUL7, ESPL1, GAB2, GOLGA5, IKBKE, MAFB, MFHAS1, NAE1, NMI, PTTG1, RAB11B, RAB28, RAB29, RAB33A, RAB36, RAB3D, RAB9A, SPAG9, TCL1B, USP6, ZEB2

Column: NIHMS377161-supplement-6.pdf-13-BCL2L11
Genes (26): ABCC4, ABI2, ALYREF, CEP43, FRAT1, IFT27, MAEA, MERTK, NET1, PIM2, PLIN3, RAB10, RAB31, RAB32, RAB35, RAB40B, RABL2A, RABL2B, RACK1, RANBP9, TFG, TOB1, TOM1, TOM1L1, VAV3, YAP1

Column: NIHMS377161-supplement-6.pdf-14-RASSF1
Genes (26): AKAP13, BBC3, CBLC, CRTC1, FAIM2, FGFR1OP2, GHITM, KDM4C, LETMD1, LSM1, MAFF, MRAS, PARK7, PATZ1, PDCD4, PEG10, PELP1, RAB18, RAB21, RAB26, RAB38, RRAS2, SLC39A1, SLC4A1AP, TMEM50A, TRIM32

Column: NIHMS377161-supplement-6.pdf-15-RAB30
Genes (25): BCL11A, CD274, CDCA4, CEP55, DCUN1D1, ERRFI1, ETV7, FEV, FOXP3, GPR132, RAB14, RAB20, RAB23, RAB24, RAB4B, RAB6B, RAB8B, RAB9B, RSF1, SH3KBP1, STYK1, TET2, TMBIM4, TRIB2, ZBTB7A

Column: NIHMS377161-supplement-6.pdf-16-IFNK
Genes (26): AKR1B10, ANKS1B, BACH2, CAMK1D, CARD11, CDC73, CLSPN, EMSY, FUNDC2, GOLPH3, GOPC, IFT22, MRPS11, RAB17, RAB1B, RAB22A, RAB25, RAB33B, RAB34, RAB40C, RAB6C, RAP2C, TET1, TMBIM1, TSKS, TTC23

Column: NIHMS377161-supplement-6.pdf-17-MAML2
Genes (24): AGAP2, BLOC1S2, BRI3BP, DCD, GOLM2, MAS1L, MTDH, MUC20, PIGU, RAB12, RAB2B, RAB39B, RAB3C, RAB40A, RAB40AL, RAB42, RABL3, RASEF, RASSF3, RGL4, SPATA4, TET3, TOM1L2, ZNF875

Column: NIHMS377161-supplement-6.pdf-18-RAB37
Genes (8): ECT2L, MAFA, PIM3, RAB15, RAB19, RAB41, RAB43, TBC1D3C

Column: NIHMS377161-supplement-5.pdf-0-DHCR7
Genes (28): ACSBG2, ARHGEF11, CACNB4, CD58, CDSN, CHCHD6, CHRNA10, DEF6, DELE1, DNMT3A, DUSP2, FBLIM1, GAB1, HOMER3, HOOK3, IMP4, JAK2, MPZL1, NFS1, NUP50, PARVG, RANBP1, RIPK1, SLC12A4, SLC22A14, SPAG6, TIMM13, TOM1L1

Column: NIHMS377161-supplement-10.pdf-0-RUNX3
Genes (30): AKR1B10, CBL, CCND1, CCND2, CCR7, CTNNB1, CXCL8, DDX6, EGR1, ELANE, ERAS, ERG, FOXA1, GOLGA5, HMGA1, ITGB1, MAPK3, MMP12, PAK1, PTEN, RAB15, RAB18, RAB28, RAB4A, RAP2A, RAP2C, REL, THRB, TIMP3, TOM1L1

Column: NIHMS377161-supplement-9.pdf-0-RUNX3
Genes (29): ARRB2, CCND1, CDK2, CHFR, CNTN4, DHX34, DPH1, EGR1, EPB41, ESR1, LGI1, MAP1B, MAP4K1, MAPK3, NFKBIA, PHB2, PTEN, PTPRO, RASL11A, RUNX3, SCRIB, SEMA3B, SMAD4, STAT5A, TIMP3, TOPORS, TP53BP1, WNT5A, WRN

Column: NIHMS377161-supplement-9.pdf-1-BARD1
Genes (32): ABTB1, AKR1B10, APC, CCND2, CHFR, CLDN2, CTNNB1, CUL2, CYB561D2, DLK1, FHIT, ITGB1, KISS1R, KLK10, MAP4K1, NF2, OVCA2, PARVG, PEG3, PHB1, PHB2, PIDD1, RALGDS, RASA1, RB1, RBP1, RUNX3, SEMA3B, SLIT2, TJP1, TSPAN32, WIF1

Column: NIHMS377161-supplement-9.pdf-2-JAK2
Genes (15): CD58, CDK2, CHFR, HDAC1, IDH1, MPP3, NPM1, RARB, RB1, RBP1, RUNX3, SENP1, SIRT2, TIMP3, VHL

Column: NIHMS377161-supplement-14.pdf-0-Unnamed_1
Genes (12): BAD, CAPNS1, DDR1, EPHB3, GUCA1A, MMP14, PLD1, PRPF8, RFC2, STAT1, TRADD, UBA7

Column: NIHMS377161-supplement-14.pdf-1-RPL28
Genes (31): ABCF1, DAD1, ERH, GDI2, HNRNPA1, HNRNPC, HSP90AB1, ILF2, JTB, KAT7, KHDRBS1, NONO, NPM1, PSMB2, RHOA, RNPS1, RPL17, RPL21, RPL24, RPL6, RPL9, RPS13, RTCB, SART1, SART3, SNRNP200, SPAG7, SRSF9, TARDBP, ZNF146, ZPR1

Column: NIHMS377161-supplement-14.pdf-2-HNRNPM
Genes (26): ACTN4, APP, ATP6V0E1, CAP1, CSRP1, DSP, EIF3A, GUK1, HNRNPD, HNRNPK, HNRNPU, KARS1, MATR3, MLEC, MSN, NUCLEOLIN, OAZ1, PRKAR1A, PTGES3, RAD21, RPL4, RPS10, RPS3A, SF3B2, TMEM59, WDR1

Column: NIHMS377161-supplement-14.pdf-3-SET
Genes (29): CD63, CD81, CTSA, GABARAP, GLO1, GLUL, GRN, GSN, HDLBP, HMGB1, LAPTM4A, LDHA, MARCKSL1, NDRG1, NUCB1, P4HB, PHB1, PTPRF, PTTG1IP, S100A11, SF3B3, SLC25A5, SPARC, SRSF11, SSR2, TOMM20, UBB, UBE2D3, UBE2L3
